Gene lists read by software from the paper's tables and supplementary files (Rummagene). Names were converted to human gene symbols, whatever the organism studied; row order is not kept.

Genes (569): A2M, A2ML1, ABI3BP, ACAN, ADAM12, ADAM15, ADAM17, ADAM18, ADAM19, ADAM21, ADAM22, ADAM28, ADAM29, ADAM30, ADAM33, ADAM7, ADAMDEC1, ADAMTS1, ADAMTS10, ADAMTS12, ADAMTS13, ADAMTS14, ADAMTS16, ADAMTS17, ADAMTS18, ADAMTS19, ADAMTS2, ADAMTS20, ADAMTS3, ADAMTS4, ADAMTS5, ADAMTS7, ADAMTS8, ADAMTS9, ADAMTSL1, ADAMTSL3, ADAMTSL4, ADIPOQ, AEBP1, AGT, AMBN, AMBP, ANGPT1, ANGPTL4, ANGPTL5, ANGPTL6, ANXA10, ANXA11, ANXA13, ANXA2, ANXA3, ANXA4, ANXA9, ARTN, ASPN, ASTL, BCAN, BDNF, BMP1, BMP10, BMP2, BMP3, BMP4, BMP6, BMP8A, BMP8B, BRINP2, BSPH1, BTC, C17orf58, C1QTNF1, C1QTNF4, C1QTNF6, C1QTNF9, C1QTNF9B, CCL11, CCL14, CCL15, CCL16, CCL17, CCL22, CCL23, CCL24, CCL25, CCL26, CCL27, CCL4, CCL8, CCN4, CCN5, CCN6, CD109, CDCP2, CELA1, CELA2B, CELA3B, CHRD, CHRDL2, CILP, CLC, CLCF1, CLEC10A, CLEC12A, CLEC12B, CLEC17A, CLEC18A, CLEC19A, CLEC1A, CLEC1B, CLEC2A, CLEC2D, CLEC3A, CLEC3B, CLEC4A, CLEC4C, CLEC4D, CLEC4F, CLEC4G, CLEC4M, CLEC7A, COL10A1, COL11A1, COL11A2, COL12A1, COL14A1, COL15A1, COL16A1, COL17A1, COL18A1, COL1A2, COL21A1, COL22A1, COL23A1, COL24A1, COL25A1, COL27A1, COL28A1, COL2A1, COL3A1, COL4A1, COL4A2, COL4A3, COL4A4, COL5A1, COL5A2, COL5A3, COL6A1, COL6A3, COL6A5, COL6A6, COL7A1, COL9A1, COL9A2, COL9A3, COLEC11, COLEC12, COLQ, CPAMD8, CPN2, CRELD1, CRIM1, CRIPTO, CRISPLD2, CRLF1, CRNN, CSF1, CSF2, CSHL1, CSPG4, CSPG5, CST1, CST2, CST3, CST5, CST9, CST9L, CSTA, CSTL1, CTHRC1, CTSB, CTSC, CTSE, CTSG, CTSH, CTSS, CXCL11, CXCL2, CXCL3, DMBT1, DMP1, DSPP, EBI3, ECM1, ECM2, EGF, EGFL7, EGFL8, EGFLAM, EGLN1, EGLN2, ELN, ELSPBP1, EMCN, EMID1, EMILIN1, EMILIN2, EMILIN3, EPYC, EREG, EYS, F13A1, F13B, F2, FAM20A, FBLN1, FBLN2, FBLN7, FBN2, FBN3, FCN2, FCN3, FGA, FGB, FGF14, FGF21, FGF23, FGF5, FGF6, FGFBP2, FGFBP3, FGL1, FGL2, FLG, FLG2, FN1, FNDC1, FNDC7, FNDC8, FRAS1, FREM1, FREM2, FREM3, FRZB, GDF1, GDF15, GDF3, GLDN, GPC1, GPC5, GPC6, HABP2, HAPLN3, HGF, HGFAC, HMCN1, HPSE, HPSE2, HRG, HRNR, HSPG2, HTRA3, HYAL1, HYAL2, HYAL3, HYAL4, IBSP, IFNA1, IFNA10, IFNA16, IFNA17, IFNA21, IFNA4, IFNE, IFNK, IGFBP1, IGFBP3, IGFBP5, IGFBP7, IGSF10, IL11, IL12B, IL13, IL16, IL17F, IL19, IL1A, IL24, IL3, IL34, IL38, IL9, IMPG1, IMPG2, INS-IGF2, INSL3, INSL5, ISM1, ISM2, ITIH1, ITIH2, ITIH3, ITIH4, ITIH5, ITLN1, ITLN2, KAZALD1, KITLG, KNG1, LAMA1, LAMA2, LAMA3, LAMA4, LAMB1, LAMB2, LAMB3, LAMB4, LAMC1, LAMC2, LAMC3, LEFTY1, LEFTY2, LGALS12, LGALS14, LGALS3, LGALS8, LGALS9, LGI2, LMAN1, LMAN1L, LOX, LOXL1, LOXL2, LOXL3, LOXL4, LPA, LTA, LTBP1, LTBP2, LTBP3, MASP1, MASP2, MATN2, MATN3, MATN4, MBL2, MEGF10, MEGF11, MEGF8, MEP1A, MEP1B, MEPE, MFGE8, MGP, MMP1, MMP10, MMP11, MMP14, MMP15, MMP17, MMP20, MMP26, MMP27, MMP3, MMP7, MMP8, MMP9, MMRN1, MMRN2, MST1, MSTN, MUC1, MUC12, MUC13, MUC15, MUC16, MUC17, MUC19, MUC2, MUC21, MUC22, MUC3A, MUC4, MUC5B, MUC6, MUC7, NCAN, NELL1, NELL2, NGF, NID1, NID2, NODAL, NPNT, NRG1, NRG2, NRG3, NRTN, NTN4, NTN5, OGFOD1, OMD, OTOG, OTOL1, OVGP1, P4HA3, PAMR1, PAPLN, PAPPA, PARM1, PCOLCE, PCOLCE2, PCSK5, PDGFD, PI3, PIK3IP1, PLAT, PLAU, PLG, PLOD1, PLXDC1, PLXDC2, PLXNA2, PLXNA4, PLXNB1, PLXNC1, PLXND1, PODN, PODNL1, POMZP3, POSTN, PRELP, PRG3, PRG4, PRSS12, PRSS3, PXDNL, PZP, REG1B, REG4, RELN, RPTN, RSPO1, RSPO2, RSPO4, S100A2, S100A3, S100A5, S100A7, S100A7A, S100Z, SBSPON, SCUBE1, SCUBE2, SDC1, SDC2, SDC3, SDC4, SEMA3A, SEMA3D, SEMA3E, SEMA3F, SEMA4A, SEMA4B, SEMA4D, SEMA4G, SEMA5A, SEMA5B, SEMA6A, SEMA6C, SEMA6D, SERPINA1, SERPINA10, SERPINA11, SERPINA3, SERPINA5, SERPINA6, SERPINA9, SERPINB10, SERPINB11, SERPINB12, SERPINB13, SERPINB2, SERPINB3, SERPINB5, SERPINB6, SERPINB7, SERPINB8, SERPINE1, SERPINE3, SERPINF1, SERPINF2, SERPING1, SERPINI1, SERPINI2, SFRP1, SFRP2, SFRP4, SFRP5, SFTA2, SFTPA1, SFTPA2, SFTPB, SFTPD, SLIT1, SLIT3, SNED1, SPAM1, SPARC, SPARCL1, SPOCK3, SPON2, SPP1, SRGN, ST14, SULF2, SVEP1, TCHH, TECTA, TGFB1, TGM1, TGM3, TGM4, TGM5, TGM6, TGM7, THBS1, THBS3, THBS4, THSD4, TINAG, TINAGL1, TLL1, TLL2, TMPRSS15, TNC, TNFAIP6, TNFSF13, TNFSF14, TNFSF15, TNN, TNR, TNXB, TPO, TSKU, VCAN, VIT, VTN, VWA2, VWA3A, VWA3B, VWA5A, VWA5B1, VWA5B2, VWA7, VWC2, VWDE, VWF, WFIKKN2, WNT10B, WNT16, WNT2B, WNT8B, WNT9B, ZFP91, ZP1, ZP2, ZP3, ZP4, ZPLD1
Column: elife-89762-supp1.xlsx-Variants-Gene

Paper: PMC10945706
